Paper: PMC9795363 (part 2 of 2)
Source: Rummagene, which extracts columns of genes from supplementary tables. Genes are given as human symbols even where the study used another organism, and not in the table's order.

Column: mmc2.xlsx-Table_S4-Endo__n
Genes (404): SCO2, PLAAT3, KLF11, RPL27, RPL9, ZNF503, FAM3A, ARHGAP45, PDP1, ADGRL4, LCA5L, NDUFS6, PNPLA2, C1RL, TMEM192, MRPS26, SPRY4, ZNF830, DPM3, TXNDC5, IL11, ARMC7, TMEM100, RITA1, UQCRB, NT5E, RIOX2, ADAMTS1, IER5L, CAVIN1, TEFM, IGFBP3, MIEF2, FEZF2, PFDN2, UQCC4, YRDC, GREM1, ARRDC4, TNFAIP2, ATP6V1G1, GPX1, GOLGA3, ZNF212, MARCHF10, CDKN1A, LIG4, IER3, ZNF473, C19orf53, KRT8, RPL30, C14orf119, UBE2M, NOP10, RPL39, DMRTA1, CARD10, ZNF467, SNRPB2, CRIPT, CLTRN, H2AC6, SURF2, ZNF581, ATP6V0E1, PLCD3, ESCO1, SLC3A2, RAB24, BRI3, GNE, SEC11A, MRPL46, PGAM5, EXOSC6, CRLF1, CUTA, CA3, S100A13, TAF1D, FMNL1, MUL1, BBS10, BEX3, SCFD2, MALSU1, PIM3, ZIC2, ITPRIPL2, RPL37A, RUMY1, WDR53, SESN1, MMP23B, ATP5MF, SSB, SDHAF1, POMP, CLDN6, KCNJ12, POLR2L, NSUN2, COX7B, IKBKE, GRPEL1, ERP29, TMEM167B, CCNT1, MYL6, SEMA3F, RPL41, IL17RC, TNC, YDJC, ZSCAN22, FTL, BYSL, LENG9, NDUFS5, RPL36AL, CLDN3, UQCRH, CAV2, UBL5, RPL23, SNRPD1, FAM50B, TLCD5, MED11, GNG5, GDPD5, USP38, RPS27L, EGFR, GNA13, LSM2, CAV1, MRPL51, EXOC8, BTF3, ATF7IP2, MESP1, NCEH1, SYNJ2, HAPSTR1, SLC25A35, SNRPE, SNRPG, ISL2, CXCL12, RPS21, PPP1R14A, TPM2, IFFO1, RPAIN, RPL23A, ELOB, ETV5, TPK1, ATP5PF, ZNF296, TPCN2, APOC1, NRTN, TGFBR3L, CYSTM1, SDSL, SHC1, CHMP4C, SLIRP, RRAGC, SLC35A2, TMEM101, RPL14, C11orf65, NUFIP1, SLC16A14, ZNF778, SYS1, SYNGR2, CSDC2, APOE, KDELR3, ETV4, TIMM13, UBTD1, ANXA1, FAM110D, ADGRA2, CNBD2, ZNF275, NPM1, NME1, SNRPF, RPS18, HRK, HEXIM1, RPL24, DNAJC14, SLC17A5, RREB1, SERF2, ATP5MJ, SAP18, ORAI1, RPLP1, TAGLN, CSKMT, COXFA4, SURF6, KCNG1, TNFRSF12A, DGKA, CLPB, CSRNP1, CEBPB, C1orf35, TMEM11, TRIAP1, ZBTB6, FLNC, TUBA1C, EIF5A, ELAC1, CLTA, TAF6L, TXN, RPS27A, VPS18, FDX2, METTL5, RPL29, C17orf67, KIAA1671, COA7, EMC6, INHBE, COX7C, ATG101, SELENOI, ADO, EPHA2, TAGLN2, SIX6, ANKRD54, DOHH, TMEM88, ZNHIT2, DYNLL1, MRPL49, MYL9, TPM1, TMEM250, CSTB, GPRC5C, TXNIP, GLMP, C9orf40, FAU, ANKRD45, RPL35A, EDN1, RPL26, SLC50A1, PRICKLE3, RNF41, ZBTB7B, NLE1, POFUT2, NANOS1, EFNA4, ATP5MC3, TPT1, ADRA2C, ULK3, UTP3, RPP14, PIGL, FGF17, UQCR10, PLAGL2, NHERF2, TNFSF12, VDAC2, EPHB4, FNDC10, S100A11, RPS26, ENO4, HSPE1, ATP5MG, TMEM132B, EIF1B, MRM1, GPSM3, COG2, FBXL4, CD63, PHF12, RINT1, DDX47, EIF1, RAB32, FADD, RPL22L1, ZNF646, RPS23, RHOD, TNFRSF1A, ISY1, EDA2R, COX6A1, SERTAD1, GRWD1, MRPS21, CCDC28A, RHEBL1, RABGGTB, OAZ1, ACTA2, ZNF558, ZNF669, ATP5MK, COMTD1, RPL37, SEC61G, LAMTOR4, ESAM, SLC35E1, RPL35, EML2, MARVELD1, ENGASE, CCDC127, ZNF45, KRT18, TMA7, RPL38, STXBP2, RPUSD2, RPS10, RPL15, LYN, SDHAF2, TFPI2, EIF6, COPS9, ASAP3, PRDX1, PHLDA3, CASTOR1, RPS16, ANXA4, TNFRSF10D, NTMT1, PEX12, CCDC71L, GADD45A, EID2B, HVCN1, ALG2, GPX4, ASPHD2, TBCA, DMKN, LAGE3, GNG11, SMIM3, NDUFC2, DUSP28, NIP7, RPS7, H3C10, LRIG3, FBLIM1, ATP5IF1, PAGR1, CYB5R5, GRPEL2, TIGD6, PDRG1, SSH1, UQCR11, SEMA4C, GDF15, PDGFB, GTF2E1, TRMT10C, FSTL3, ETS2, B4GALT1, RPS12, VARS2, RAN, C19orf81, PIGW, RPL36, NABP1, RPS14, FURIN, PLA2G15, SFMBT2, PGAP4

Column: mmc2.xlsx-Table_S4-MGE-int__n
Genes (481): PEG10, KDM5B, MARCKS, ARL2BP, EIF4A2, NSG2, DDX5, UQCRB, RERE, ZC2HC1A, ATP5MK, UBA1, GPC2, TUBB2A, SBK1, PCBP4, DDX24, SNAP25, FXYD6, ST18, WSB1, TBCB, CTBP2, CAPRIN1, MYL12B, MACF1, FGF14, ARID4B, SSR4, NDUFA5, ZNF292, SRP9, TRIM36, TPT1, NBEA, EID1, SENP7, RBP1, NCAM1, RAB3A, KLHL24, MAPK8, CEP170, CELF5, GDAP1L1, BEX1, DYNC1H1, BTG1, CRABP1, DBN1, TCAF1, ECEL1, CXXC5, KIF1B, GNAI2, H2AC6, STARD3NL, LHX6, PNRC1, SYP, MORF4L1, DLL3, HDAC2, MXRA7, UBE2E3, GNB1, CHD3, TTC9B, RHOBTB3, CKB, EEF1A2, FEZ1, FNDC5, VWA5A, TCEAL7, FAM13C, ACTR10, ATAT1, STMN2, VPS35, GRIA4, NOVA1, SMIM18, NDN, DYNLRB1, MAGED2, NOL4, CLASP2, CHD9, AUTS2, GNAI3, NTRK1, SRRM3, PBX1, NICOL1, PRKX, CALCOCO1, ATP5F1A, SEC62, MXD4, RAB1A, GAP43, PTMS, NKX2-1, KIF5A, ODF2L, UCHL1, NEFM, KIF21B, KHDRBS3, SEC11C, KIF3A, GABRB3, CPE, BAG6, ATP6V1H, ENAH, L1CAM, UBE2R2, NSD3, BRD3, ACTR1A, TLCD3B, ARMCX1, ATP6V0E2, RNF5, CALM2, ARMCX3, GDI2, STMN4, MAP2, PLS3, TMEM59, SMDT1, CHN2, KIF3C, ITM2C, MARCKSL1, FHL1, MEX3A, ARX, OS9, SOBP, USP11, FSIP2, SPAG9, NDFIP1, NEDD4L, ARL4D, PCSK1N, DPYSL2, CIRBP, DUSP4, BAZ2B, IGDCC3, RTN3, MLLT11, CTNNA2, PHC2, NRP1, SAT2, ZNF358, RAB2A, TERF2IP, GNG2, TRIM2, POU3F2, KIF1A, SMARCC2, RTL8C, YWHAZ, CLTB, SARAF, CDKN1C, CXADR, WDR83OS, AKAP9, PBX3, FSCN1, ZCCHC12, SMARCE1, ENO2, GET1, CCNI, RNF24, KLHL7, ZKSCAN1, YWHAH, KDM1A, AASDHPPT, TP53BP1, TTC3, LRCH2, TSC22D1, H3-3A, MAP6, CHMP5, CFL1, MAP1LC3B, GNG3, MAPRE3, PAK3, SCAND1, PBRM1, DCLK2, CLIP3, CIRSR, BCL11A, NDUFB4, TNRC6B, SOX4, PRKAR2B, CRIP2, H2AC25, ARID1B, H3-3B, PLD3, GAD2, SVBP, KMT2E, STMN3, BASP1, MLLT1, LBH, SMIM14, KIF5C, ATP5F1E, JAKMIP2, SCRT1, MAP4K4, ATP6V1D, DNAJA1, PAFAH1B3, GNAS, PCMTD1, NKIRAS2, APC, SAMD14, ACTL6B, ABAT, EVL, ACTB, TSG101, SSBP3, MARCHF6, CSNK1E, EPC1, CHD4, NNAT, DYNLL1, DPYSL3, COA8, LRRN3, SRRM4, DLX6, GPM6A, NOVA2, TMEM132A, CELF4, RAB6A, SHD, ELAVL2, SMARCA4, HP1BP3, DPYSL4, COMMD6, KLF7, MT-ND4L, JUND, DNAJB6, UBC, HTATSF1, RND3, SERINC1, G3BP2, APC2, ALKBH7, PNMA1, MAPK8IP2, EPS8L1, CNIH2, DCTN2, RAB11B, GSTA4, RNF11, MLF2, RAB33A, CCDC112, PSMA7, C12orf75, CRMP1, ELAVL3, DLGAP4, NKAIN4, FOXG1, MKRN1, PHYHIPL, MAP1B, ZFHX3, TAGLN3, RTN1, LCOR, COMMD3, SHH, SKP1, DCX, PRDX5, ELAVL4, PIK3R3, CD200, RUNDC3A, VAT1, PGM2L1, CSDE1, PAPSS1, CSRNP3, RTN4, VEZT, OCIAD2, GRB2, YPEL5, PAK2, SUMO2, CELF3, MEST, ATRX, SOX11, C11orf96, SYT1, PTOV1, BEX4, COX7A2, GDI1, H2BC21, MAP1A, DCTN3, DAZAP2, ARPC1A, ANKRD12, BRK1, BBLN, TUBB, NRXN3, CD24, YIPF3, TUBB2B, RBFOX2, AP2M1, SCG3, TOP2B, POU2F2, GAD1, NDRG4, INA, ZFHX4, CDKN2D, MEAF6, VAMP2, TRAF4, COX7C, EFNB3, PKIA, LSAMP, RPAIN, SRP14, CHGB, NDUFA8, APLP1, ATP6V0B, ACTG1, EIF4G2, NSG1, NAP1L4, BMERB1, JPH4, PHF21B, TUBB4A, PTTG1IP, RUNX1T1, YWHAQ, MACO1, KDM6B, NEFL, KIDINS220, TUBA1A, CYTH2, ATCAY, MT-ND3, GABARAPL2, STMN1, OPTN, GDAP1, FAM89B, AKR1C1, TMSB10, STX12, BTF3L4, SEZ6L2, ACVR2B, VPS28, ARID4A, EIF1, DCC, OCIAD1, ATP6V1G2, SNRPN, ARPC3, DTD1, SCG5, MAPK6, KLC1, IP6K2, ATP6V1F, ATP6V0D1, DLX5, PARP6, MIDN, MAPK10, SLC32A1, ATP1A3, DLX1, TAX1BP1, SP9, DAAM1, FNBP1L, EIF1B, CAMK2N1, DLX2, PLPPR3, INSM1, SMARCA5, UQCRC2, APP, SERP2, STRAP, ARF4, DYNC1I2, CCDC90B, BTBD17, ADGRG1, MPPED2, DYNC1LI2, SSBP2, ZFAND5, METTL9, TUT4, ZIC3, LMBR1L, YWHAG, TRIR, ATXN7L3B, JPT1, GBX2, ZFAND6, SOX6, EEF2, DST, MEIS3, LRRC49, MAPT, RCN2, NREP, RUFY3, PNPLA8, FAM32A, UBE2H, CDC42, TLE5, DSTN, ZNF428, VBP1, PPP1R15A, SSR2, SMARCB1, ARK2C, NLRP1, KHDRBS1, LHX8, DDAH2, MSRB2, ATP6V1G1

Column: mmc2.xlsx-Table_S4-Migr_int__n
Genes (470): CAMK2N1, CADM3, PFN2, PARP6, SEZ6L2, SYBU, RPAIN, POU3F4, COX7A2, XKR4, MAP1A, MEAF6, ABAT, ASPHD1, NICOL1, EDF1, CIRBP, GAD2, CBFA2T3, EVL, NDUFA13, CHL1, DNM3, SKP1, SEC62, LHX8, AKR1C2, MORF4L2, SUMO2, LZTS1, DCTN3, KLF7, ATP5MG, SMIM29, SEC11C, DNAJA1, CELF2, TRIM2, CFL1, GNAO1, INA, PRMT2, FAM110B, PLS3, H3-3B, MYT1L, NR2F1, SVOP, NCAM1, TLCD3B, SLC12A5, BRK1, KIF5A, STX12, KIZ, CHD3, BEX5, CEP170, GAD1, SRRM4, TBCB, SMARCA4, ZNF536, DPYSL2, MAP1B, GDAP1L1, DLL3, NFIB, CACNB4, COX6C, ARX, SCRT2, DPF1, GPM6A, CRMP1, UNC79, PRKCZ, GRIA4, PNRC1, TUBB, COX7C, SRP14, SHFL, FTH1, CSDC2, BRINP1, CELF4, PPDPF, ERV3-1, DYNLL1, LRCH2, HIP1R, DCLK2, NAP1L3, AP2M1, CALM2, KIDINS220, SARAF, RAB3A, UCHL1, MARCKSL1, KIF5C, HNRNPDL, VAMP2, DUOX1, SCN3B, CDK5R2, FSIP2, BTF3L4, EEF1A2, LBH, TMSB10, BTG1, MTSS1, UBXN1, RND3, RPS6KL1, VASH2, STMN4, SYNPR, RAB2A, USP11, GSTA4, NOL4, LRRN3, MARCHF4, STMN1, SOBP, ZIC3, NSG2, C12orf57, GPC2, TCF4, CCSER1, NTRK1, NMNAT2, CLASP2, SERTAD4, RAB6A, JAKMIP2, TMEM59L, KDM6B, NYAP1, NEFM, SOX4, MKRN1, GNG3, GLRA2, EIF4A2, TUBB3, OST4, SOX6, DSTN, H3-3A, SNAP25, MLLT11, CTNNA2, ANKS1B, FNDC5, VWA5A, SOX11, GDPD1, PAK3, BCL11A, CPE, NTM, ATAT1, IRF9, ANKRD50, NRP2, PCDHB9, GAP43, CDK5R1, SMIM18, KLC1, PTMS, RAB30, KIFAP3, AMER2, COX4I1, SCRT1, CHGA, PRDX5, BASP1, WNT7A, ZC2HC1A, DYNLRB1, RIPOR2, TUBA1A, ELOB, PCSK1N, CSNK1E, INSM1, APLP1, LMBR1L, TPGS2, CDKN2D, TLE5, EIF4G2, RNF11, MORF4L1, PFDN2, CCDC112, AK1, MAPK10, AKAP6, EID1, MIEN1, GRIK3, RTL8C, CHGB, MYL6, RPL34, NKAIN2, IFI6, DCX, CELF3, MGST3, ATP6V1F, PPP1R15A, MAP2, PSD, ERBB4, RPS27, DLX1, SHD, PRKX, ACTL6B, DYNC1I1, TUBB2B, HID1, UQCR11, PCBP2, TUBB2A, DCC, KIF3C, CALM3, NCAN, ZCCHC12, LRRC7, SCN3A, DMTN, ST8SIA4, SERP2, CYTH2, KIF1A, TAGLN3, UQCRQ, SP9, PPP1R1B, CXADR, TMEFF2, MAGED2, YWHAZ, HP1BP3, RERE, SMDT1, DNAJB6, SAT2, OPTN, GRIA2, PLPPR2, NSG1, COX6A1, CSAD, CPLX2, SCG3, ROBO3, RAB4B, JPT1, SCGN, DYNLT1, ELAVL4, NDUFB7, PDZRN4, ADGRG1, DBN1, RTN1, POU2F2, TTC9B, APC, C11orf96, TLE2, COMMD6, MAPT, ELAVL3, ATCAY, OAZ2, SYT5, UBC, TAOK3, YWHAH, FGD3, DCLK1, RBFOX2, CCDC88A, IFI27, H2BC21, CELF5, ACTG1, IP6K2, HNRNPA0, YWHAE, AAK1, AKAP9, REM2, OCIAD2, SCAND1, SYT1, SYT14, ST8SIA5, YPEL5, BBLN, DDAH2, PHF21B, MAPRE3, PLXNA2, RBP1, GNG2, NDUFA1, NDN, NDUFB11, GABARAPL2, ERO1B, NPAS1, MAFB, EFNB3, SST, BEX2, YWHAQ, BCL11B, JUNB, EEF2, RPL31, CCNI, CLIP3, PDE4DIP, DUSP8, FGF14, RUNX1T1, CCDC184, MEF2C, PTOV1, C18orf32, ATP5F1E, NBEA, RAC1, NREP, KALRN, PROX1, LDOC1, NRXN2, DPYSL3, FEZ1, DLX5, SNRPN, NOVA1, SRRM3, ISG15, ZNF428, AFAP1, CD24, DDX5, RAB11B, RTN3, LY6H, ETFB, FAM13C, KCND3, LHX6, UBL5, CALCOCO1, AKR1C1, SYN1, DYNC1I2, TMEM35A, TUBB4A, PHACTR3, MARCKS, STMN2, VPS28, CKB, CHN2, KIF21B, CD200, TDG, DDX24, EIF1, TRIM36, CALB2, RNF24, DOK4, SAMD14, ATP6V1G2, BRINP2, SCG5, KCTD13, RUNDC3A, RTN4, ST18, PAK5, MYT1, ATP1A3, CHCHD2, NR2F2, MAPK8, FAM89B, SYP, SSBP2, ATP6V0D1, ZNF608, DUSP4, ARL4D, MARCHF6, ATP6V1G1, WDR47, PCDH9, FXYD6, GUK1, CDC42, NEDD4L, NNAT, RUFY3, NLRP1, NXPH1, FNBP1L, CRIP2, DNER, ELAVL2, AMER3, KLHL35, EPHA5, BMERB1, TMSB4X, TTC3, ATP5PO, SLCO5A1, GDI1, DAAM1, NOVA2, ASCL1, THRA, CADPS, BEX1, CSRNP3, NRXN3, HDAC2, TRIR, NDUFA5, SLC32A1, L1CAM, RTF1, COX6B1, FOS, RPL10, SNTG1, TERF2IP, PAFAH1B3, CHD5, EGR1, CBX3, DLX2, JPH4, CHMP5, ACTB, ST7, CIAO2B, DLX6, PSMA7, SVBP

Column: mmc2.xlsx-Table_S4-pre-MSNs_n
Genes (488): GDI1, GSTA4, RUFY3, ZFHX3, NR2F2, IGBP1, DLX6, ATP1B1, DCLK2, CDC42EP3, NRIP1, KDM4B, WSB2, ACTG1, KMT2C, KLHDC10, RAB6A, CNN2, PAK3, CCDC112, CNIH2, MACF1, ARL4D, ARPC3, NAGK, GSK3B, PAFAH1B1, ZNF608, ZNF91, RAB31, SMARCA4, OPTN, DNAJB6, ELAVL4, YWHAG, S100A11, CHMP5, MPPED2, SAT2, TP53I3, UBXN1, FBXW7, SPTAN1, ZFHX4, TMEM131L, SMURF2, MLF2, JUP, VAMP2, TAOK1, ATF7IP, VEZT, MAP1LC3B, LCOR, RNF24, EPC1, GNAQ, TMEM123, KLC1, MARCHF6, PARP6, PTTG1IP, ENAH, LEPROT, MAPKAPK2, SLCO5A1, PHF21B, PFN2, ADGRG1, SERINC1, ATP11C, TLE4, ABAT, NRG1, NEU1, DCLK1, SCG5, TUBB2A, MSI2, SLC35D2, ATP6V1E1, PTMS, DLX2, SCG3, ST18, EP300, RTL8C, DENND5B, BTF3L4, DDX24, DLX1, MYL12A, NSG1, IER3, ARL8A, C11orf96, NEDD4L, KIF5C, CRIP2, RTCA, RB1CC1, SARAF, GRAMD1A, KLHL24, IDS, GSE1, EIF4G2, SH3BGRL3, TCF12, VDAC2, ZNF431, PPM1B, RTN1, TIAM1, SIX3, KIF3A, ARID1A, SCRN1, ATCAY, MAPK8, FTL, ATP6V1A, ACTB, FOXG1, KLHL7, FZD3, CSNK2A2, MIEN1, GPC2, STMN1, ISL1, CCND2, TFPI2, AUTS2, GDAP1L1, PLPPR3, PAK2, ARMCX1, CCNG2, CELF5, LGR4, JAKMIP2, TP53BP1, ANKRD50, DYNC1H1, JPT1, GNB1, H3-3B, VCL, FSCN1, UBALD2, DST, CHMP1B, MINDY2, RBPJ, SACS, PTS, TIAM2, UQCRB, ARIH1, DBN1, PNPLA8, HSPA13, ANKRD12, SCARB2, MAP2, ARID1B, ATAT1, SLC32A1, DAAM1, NEFL, RNF38, CCDC90B, KAT6B, ANK2, ARHGEF2, RPAIN, MIDN, MYADM, PHLDA1, ZFTA, STMN4, SOX11, KIDINS220, CDC34, DCC, KDM5B, DCAF7, DPYSL3, MEX3A, CCDC88A, GABRB3, ATP6V1G1, ACTR6, LIMD2, RCN2, BBLN, CCNI, MXRA7, CXXC5, IP6K2, CD24, YWHAZ, RUNDC3A, MXD4, CLIP3, BCL11B, JKAMP, ZC2HC1A, MYEF2, DCTN3, MARCKS, TLE1, EIF1B, ATP6V0A1, SGCB, DLL3, PPP1R15A, CITED2, CDKN1C, ARPC5, COA8, MTSS1, ZFHX2, ERV3-1, KMT2A, AKT1, GNG3, ZBED11, PTPRD, TP53INP1, SH3GLB1, STX2, MAPK6, SNX4, SHC2, FXR2, PLD3, PGM2L1, AKAP9, EIF4A2, MAP4K4, RAB3A, BASP1, SRRM4, DYNLRB1, MXI1, ACSL4, CDC42, KHDRBS1, CSNK1E, NEFM, ADI1, POU3F4, SOX6, KIF1A, BCL11A, ARID3A, RFX3, CAMSAP1, COL1A2, EPHA4, DDX5, TP53I11, ATP6V0D1, PLK3, IRGQ, ZSWIM6, MAGED2, SSR2, ARX, PTPN1, TMSB4X, NLRP1, FNDC5, ARHGAP21, PNRC1, FAM89B, DLX5, MAP1A, MKRN1, HDAC9, USP11, CRMP1, ASCL1, CEP170, ATL1, SSBP3, SULF2, ARMCX3, FRYL, GABARAPL2, SVBP, STMN2, ELAVL2, OLA1, YIPF3, PBRM1, SPAG9, EPS8L1, PHLDB1, GNB2, RSF1, OCIAD2, CTTN, CYTH2, TNRC6C, WBP2, CFL1, SEC11C, DDA1, NOVA2, GRB2, DCTN6, BOD1L1, SOX4, CORO1C, CDKN2D, RERE, TM7SF2, COMMD3, INA, PPP1R14B, LRCH2, LMNA, TDG, HDAC2, MAP6, KIF3C, APC, ARCN1, DYNLL1, TUBB, RBFOX2, TOMM20, USP22, ZNF254, NREP, CELF1, INSM1, ARHGAP29, CALCOCO1, RANBP9, SYT1, CERS6, LBH, CHD3, ISG15, GNG2, PAFAH1B3, CTTNBP2NL, NRXN3, DNMT3A, WSB1, FNBP1L, SEZ6L2, EIF1, ATP6V1D, SSR4, PPP1R18, DYNC1I2, HCFC1R1, CHD4, TLE5, UBE2H, PGAP1, DUSP4, RC3H2, NUMA1, TUBB2B, MYL6, H2AC25, ZC3H13, ANXA1, CKB, ATP6V0B, ADD1, SERINC3, SP8, TUBB3, CMIP, DDAH2, MYL9, TLCD3B, PRMT2, SNAP25, TAGLN, TRIR, TMSB10, TMEM169, SHC1, SHD, TERF2IP, CD200, PCDH7, MACO1, PLS3, PCSK1N, MAPK10, ELAVL3, ARID4B, UBC, ACTR1A, TCAF1, PDP1, CPNE3, RAB2A, ATP6AP1, RTN4, LMBR1L, KLF7, BTBD10, NCOA3, CAPNS1, TTC3, TOP2B, TUBA1A, MYO1B, AMOTL2, CSRNP3, RBP1, PRKX, SBK1, CALM2, CCNDBP1, IGF2R, UBE2B, KDM6B, MAP1B, DLGAP4, PBX3, MYL12B, HAGH, FBRSL1, PCBP4, RUNX1T1, PBX1, ZNF48, VAT1, JUND, MYH9, PIK3R3, LHX8, TNPO1, DPYSL4, ATP6V1H, BAZ2A, TPGS1, HCRT, SLC2A3, YPEL5, DHRS7, KAT7, GAP43, ACVR2B, MOSPD1, DCX, MEIS3, TRAF4, IGF1R, TMEM132A, PLEKHA8, SP9, ETFB, MLLT11, ACTR10, DYNC1I1, APLP1, NKAIN4, AFF4, BRK1, TTC9B, GPC4, DNAJA1, AFAP1, CELF3, TSG101, TAGLN3, OS9, MARCKSL1, PTBP3, H2BC21, OAZ2, GAD2, RND3, NCS1, ACAP3, BRI3

Column: mmc2.xlsx-Table_S4-vCGE-int__n
Genes (489): SERINC1, MAP6, RNF5, RAB11B, ETFB, TTC9B, ONECUT2, CXXC4, VAMP2, DDAH2, PARP6, ADGRG1, PODXL2, MAGEH1, RNF24, MGST3, OPTN, SOX11, SSBP2, SCG3, TMEM35A, MORF4L2, YWHAQ, STMN2, NEFL, RUFY3, CIAO2B, BTF3L4, PCMT1, MARCKSL1, BAG6, EPS8L1, CDKN1C, STMN1, DNAJC12, FSCN1, NACAD, GDAP1L1, GRIA2, ELOB, CAMK2N1, NSG2, NDUFS7, CADPS, NOVA1, TSPAN13, NEFM, PIP4P2, INSM1, PJA2, TPPP3, TUBB3, ATP6V0B, DCX, EVL, MYL12B, SHISA5, ASPHD1, SNRPN, SMDT1, UCHL1, CHMP5, ECEL1, CXXC5, GNAI1, RHBDD2, NOS1AP, PPP1R1A, HAGH, PBX1, ATP5MK, BEX2, ABHD14A, COA8, NDFIP1, TRAPPC1, PHACTR3, KIDINS220, SRRM3, AP1S1, C1orf122, ATP5PO, ARPC2, COX7C, LDOC1, FAM241B, DCLK1, KIF21B, GPM6A, FYN, USP11, NCAN, LHX8, NEDD4L, JPH4, PAK5, UBA1, PLPPR3, DYNLRB1, SVBP, LRRN3, TMEM132A, SMARCA4, SCOC, DUSP8, DNAJB6, CPE, ZNF428, BEX5, JPT1, CAMKV, RBP1, NT5C3B, TUBB2B, TMEM14A, NAP1L5, KIF3A, BEX4, ARMCX3, CALM1, SAMD14, CHGB, DAAM1, PAK3, SYP, SPINT2, YWHAZ, PPP2R2B, MAPT, H2BC21, RAB33A, MAPK8, CXADR, C1QTNF4, LY6H, SMIM14, MAP1A, CHGA, BEX1, MAP2, DPYSL2, SCN3B, ARF4, NSD3, RAB6A, CDK5R2, SMIM18, ELAVL4, MAP1LC3A, EIF4G2, SNCG, MAPRE3, COX6A1, CCDC112, GNAO1, RAB7A, ACTG1, SCG2, CEP170, FAM177A1, SLC22A17, DLL3, LRRC4C, STARD3NL, NDUFB8, PPP2R5B, DNER, PAFAH1B3, CDKN2D, BMERB1, CCDC184, CELF5, RTN2, RABAC1, ELAVL3, LCOR, EIF4A2, MYL6, NNAT, TCEAL3, OCIAD2, DUSP1, PGM2L1, SERP2, ATP1B1, PTOV1, PRDX5, MACO1, RTL8C, DMTN, KLHL35, TBCA, AMER2, SNX4, CHD9, SELENOW, NHLH1, PCBP4, YWHAE, CRIP2, MEF2C, DYNC1H1, CSNK1E, GAP43, PEG10, SBK1, MAP4K4, NDRG4, ACTR1A, DNM1, PTMS, TP53BP1, DCTN2, MKRN1, TAGLN3, PTPRN, MAPK8IP1, MAP4, WDR83OS, PPDPF, SEPTIN7, TMEFF2, CLASP2, SKP1, H3-3A, FTL, DLG4, MAP1LC3B, PLPPR2, GET1, GPR162, EIF1, SEPTIN6, NHLH2, SMIM29, TCEAL4, ZCCHC12, KIF21A, ARHGDIG, MAPK10, NALF1, KIF1A, MORF4L1, ACTB, BASP1, ATP6V0E2, ATP6V1G2, SEC62, KHDRBS3, CRABP2, KMT2E, NTM, GABARAPL2, ATAT1, ATP6V1G1, TAC1, APP, SOX4, BLCAP, NBDY, TMEM59, POU2F2, ATP1A3, NSG1, VGF, SYT5, ZNHIT1, LRATD1, ARPC5, XKR4, KIFAP3, MYL6B, COX7A2, RAB3A, CD200, KIF5C, FXYD6, NREP, EIF1B, FAM229B, REEP2, RASD1, SARAF, ATP5F1E, NOVA2, ATL1, CLU, CELF3, RAB1A, STMN3, SEC11C, GNG2, TUBB, DCTN3, SPOCK1, ANK3, MAGED2, TTLL7, ACTL6B, KLF7, FNBP1L, RCAN2, CLTB, ARL6IP5, L1CAM, AP2B1, CCDC90B, RTN1, CDC42, NAP1L3, TMSB10, RALYL, AP2M1, SV2A, ZFHX4, AKAP9, CRABP1, SYT1, TUBB4A, ATP6V0A1, TTC3, ANKRD12, MEST, DCTN1, FEZ1, AASDHPPT, KLC1, ENO2, ACTR10, UQCR11, PRKACB, YWHAH, ATP6V0D1, UBC, TUBB2A, NRXN1, CALM2, FAM89B, AKAP6, DYNLT1, DNAJA1, CD24, SEZ6L2, CIRBP, CCDC28B, GUK1, FTH1, CFL1, GPC2, PCSK1N, MEAF6, GNG3, THSD7A, DPYSL3, STMN4, TRIM36, APC, DDX24, DST, TCEAL7, SCN3A, OLFM2, DSTN, NDUFA5, RTN4, MARCKS, PLPPR1, PFDN2, H3-3B, SNAP25, WSB1, SRP14, GSK3B, KIF3C, TUBA1A, NFASC, NICOL1, GDI1, PRMT2, GRB2, CCNI, PRKAR2B, ITM2C, MLLT11, CLIP3, SCAND1, PHYHIPL, RUNDC3A, GSTA4, REEP1, YIPF3, SRRM4, IP6K2, MEIS3, VPS28, RBFOX2, OTP, NLRP1, ATP6V1F, CTNNA2, KIAA0930, SEPTIN3, CDK5R1, JUND, BTG1, ZC2HC1A, DTD1, CELF4, CALCOCO1, PHF21B, YWHAG, CNIH2, PAK2, TMEM59L, ARL8A, MAPK6, ISL1, CRMP1, APBB1, MARCHF6, RTN3, DYNC1I2, EEF1A2, LBH, IDS, NCAM1, APLP1, ARMCX1, DYNLL1, TLE5, PLD3, GABRB3, ANKS1B, TMX4, OLFM1, DLX5, INA, ARID4A, SPTBN1, MAP1B, VAT1, SCG5, PSMA7, SCN2A, NDN, PPP1R15A, STXBP1, YPEL3, RNF11, NTRK1, TERF2IP, TSPAN7, TLCD3B, UBE2E3, DBN1, CALM3, ATP6V1D, GNAS, ANKRD46, NDUFB4, ZFHX3, FGF14, SSBP3, AKR1C1, BRK1, SYT4, RUNX1T1, TBCB, RAB2A, ABAT, ELAVL2, NPDC1, DCC, CSRNP3, LINGO1, SPTAN1, ATCAY, RPAIN, GNB2, ATP6AP1, DDX5, PKIA, FGF13, KIF5A, TMOD2, ATP6V1H, TMSB4X, STX12, FXYD7
